Source: Rummagene, which extracts columns of genes from supplementary tables. Genes are given as human symbols even where the study used another organism, and not in the table's order.

Genes (8): INS, TTR, SST, CHGA, GCG, IAPP, GHRL, GAST
Column: fgene-06-00331.nxml--Gene
Caption: across the 988 human samples in the FANTOM5 phase 1 collection (Forrest et al., **2**)  TFs enriched in TC-YIK and their putative function in pancreasTRANSCRIPTION FACTORS WITH ENRICHED EXPRESSION IN TC-YIK CELLSNEUROD1INSM1PAX6NKX6-3ARXMLXIPLRFX6ONECUT2PAX4PDX1DACH1ISL1FEVHOPXFOXA2ST18HNF4GPROX1HNF4AELF3SHOX2NPAS3CDX2HOXA10MNX1ASCL2TFAP2AIRF8CASZ1SIX3C11orf9/MYRFMYT1HOXB13ASCL1NR0B2LMX1AHSF4HES6HLFIRF6DLX6GATA4UBIQUITOUS TRANSCRIPTION FACTORS EXPRESSED IN TC-YIK BUT NOT ENRICHEDATF5HMGB2GTF3AHMGA1TBPTAF9TCF25TAF10

Genes (49): PAX4, TAF9, TCF25, HOXB13, HSF4, ARX, HMGA1, IRF6, DLX6, INSM1, GATA4, ST18, TFAP2A, ISL1, NKX6-3, CASZ1, GTF3A, ASCL1, SIX3, MYT1, HMGB2, DACH1, PROX1, HOXA10, ELF3, NEUROD1, ATF5, SHOX2, MLXIPL, CDX2, TAF10, HOPX, IRF8, MNX1, HES6, HNF4G, ONECUT2, FEV, LMX1A, NR0B2, ASCL2, HLF, PAX6, RFX6, NPAS3, HNF4A, TBP, FOXA2, PDX1
Column: fgene-06-00331.nxml--TF_symbol

Paper: PMC4650373
